Gene lists read by software from the paper's tables and supplementary files (Rummagene). Names were converted to human gene symbols, whatever the organism studied; row order is not kept.

Genes (11): ACSBG1, F10, F11, KRT17, KRT19, KRT20, KRT25, KRT26, KRT4, KRT5, KRT7
Column: fmicb-11-608763.nxml--Population_name
Caption: bed bug from each of 21 lab populations maintained at the University of Bayreuth (**Table 1**)  Rickettsia infection in Cimex lectularius stock populations in Bayreuth labH1C1BayerS1*London heavyF11F4*F10YMCAK12K4K22K25K26K19K20K7K5K30BG1K17

Paper: PMC7785988
